Source: Rummagene, which extracts columns of genes from supplementary tables. Genes are given as human symbols even where the study used another organism, and not in the table's order.

Genes (759): GALR1 GRIN2C BMP4 MAGED4B ZNF567 CBLN1 IKZF3 XKRX FAM50A SF3A2 MSL3 GJB6 CACNA1A DIP2C QKI PLSCR4 GBX2 DNPEP BAMBI TWIST1 ZNF71 RARRES1 MTMR1 TMEM171 ZNF770 MEGF10 PAX3 TLE4 MRPL54 P2RX2 TFAP2C SLC15A1 PCDHGC5 H3C1 CHM CPEB2 ZNF793 C2orf68 ZNF182 NTRK2 PCSK6 TAF1 RPL39 TDRD10 LRRC71 SLC20A1 MMP17 H4C16 LRPAP1 TMTC4 HOXA5 ZNF555 KAT6A ZNF671 CYP26C1 XAB2 ZFP2 GNG4 CKM GPC4 EOLA2 NOM1 RSPRY1 SH3BGR BARHL2 UBR5 C1QA BRD1 ZIC4 TRIM58 MAEA ZCWPW2 PDE7A REEP1 VARS2 LRFN4 ASIC4 CRACR2B MAGIX ASCL2 ZNF133 IPO9 FBXO46 KLF13 ZNF610 ZNF454 ASTN2 CMTM7 KLF15 HLF VWC2 CSTF2T ZNF337 PSME3IP1 TBCEL BANK1 ZFP28 SORCS2 GPR17 CPLX2 ZFP1 CIAPIN1 RAB33A G6PD HDLBP ADCY5 SORL1 NCK1 BAIAP2L2 LY6D ZFP37 VAV2 HAUS7 ZPBP2 NRARP PRDM2 FAM163A NONO MT1E YIPF4 CADPS2 ZFP30 ARX ZNF189 ZNF613 PDX1 ACOT13 GYG2 PCDHA4 PTMA ZFTRAF1 ZNF225 VAX1 NAA40 SUCLG2 PNPLA7 FLNA AKR7L EYA2 HOXC12 SLC38A5 ELF4 KCNH8 SCT HAS3 SUSD4 PLCG2 GPR157 ZNF2 SLC25A2 GPM6B HACD2 SH3KBP1 MORC2 NT5C3A MATK MORC3 PCSK7 LARP1B RAB4A BAG5 PDGFC NPR3 LRRC34 PCDHA7 TRIM25 RESF1 LRRTM1 NDUFB11 KLF11 AKAP17A BCOR SPIN3 TFAP2A JPH3 GGCT MSRB2 CYP2J2 SCN5A UBE2A PCDHA2 BACH1 ITGA2 ZNF652 WNT7A ADCYAP1 ZNF605 GOLGA7 EEPD1 ELK1 AMOT ANKRD34A ZFP14 TRIM4 CCDC149 HOXA6 ZNF566 PSD3 GNAS KRABD3 PCDHB5 ITIH5 RNGTT ROR2 IFT27 CDK10 GPD1L GPRASP1 PCDHA1 PRSS16 PGLYRP1 SLC9A7 SKIL CBX4 IKBKG SLC7A10 PI4K2B SENP5 MMP24 CTNNA2 ACTL8 ATP2B3 GPR82 CYGB SHE ZNF597 AKAP6 USP39 FN3K SOCS2 RNF148 UCP1 RNH1 MFF DDHD1 MLLT1 ZNF93 ZNF606 POGLUT3 MAGEL2 POLR3GL FBXW7 CHD5 STXBP2 RANBP17 DOCK11 TOX2 SYN1 LAS1L C1orf87 CLIC5 MAP4K3 EDA2R TJP1 RAB28 PIGF GORASP2 THNSL1 CASK GPR78 ZNF649 ADAR CIC PPP4R2 NECTIN1 LY6H NDUFA8 CLDN6 HHEX HCFC1R1 ATF7IP TFE3 MSN PRAC1 FOXE1 ATMIN ZNF615 CYP24A1 ZNF678 PAPOLB TNFRSF12A ZNF300 NRBP2 STAG2 RABL3 ZNF772 SNRNP70 KDM3A KCNQ1 F8A1 PRKAR1B COQ9 LRRC3 MSC ZNF140 IRX2 HOXA13 SLC16A2 DEK TSR2 ZNF32 BCAP31 ABCG1 DDX27 OSBP2 ZNF266 ANGPTL2 SEZ6L ZNF471 HEXD PHF8 ZNF141 FAAH PCDHA3 ZNF12 ZNF235 COA8 EXO5 EBF3 ZNF512 SLC25A40 BCR GOLM2 GBGT1 CHCHD6 GDI1 CTHRC1 HCK DNAJA2 CRIPT SLC30A7 TBX20 METTL5 MED12 TRIP6 NET1 ZMYM6 PDHA1 SUMO3 C1QL4 GATA3 SLC44A3 IRAK3 ZNF626 NDN DLX6 RNF168 HHAT PAXX ZNF268 SEC62 TMEM179 OPRL1 VPS37B CDON APEX2 FGD1 GUCY2D CCS HOXB9 ZNF776 LKAAEAR1 MICAL1 ZFP69 ZNF20 GPT HSD17B12 CUX1 LYVE1 CAMK2G FAM174A ZNF75D ZDHHC15 RASL11B FOXP3 STX16 ZNF347 TRIM71 MAP1B ATG9B NELL2 ZNF747 SPACA5B CERS5 LSR PDE4B LRFN5 ADGRA3 SPATA18 ERICH1 HAND2 CMTM8 ARMCX5 UGDH ZNF10 F8A3 SEC22A BTAF1 SNX7 BCL7A TNFRSF8 RBM33 DACT2 MORF4L2 ADAMTSL3 PCDHGA8 DPP7 FAM131C ABCD1 CETN2 STK11 RGS19 WIPI2 SLC6A5 CDCP1 TIMP1 SNCAIP DDX6 PTPRG GNG5 WASF3 SNCB RAPH1 ZNF718 NKX6-1 TDRD7 ZNF614 RGL1 ZFP69B FLI1 ZNF667 USF1 ZIC3 POU3F4 MRPL41 PLCD3 SLC67A1 ASS1 TMEM205 IMPDH1 UBE2E2 ZSCAN32 ZNFX1 CHIC1 YPEL3 PIGG OLFML2B ZNF528 LSS ZNF329 MRPL50 SERPING1 PCP2 FAM184A FRG1 CALM3 SENP3 ACBD4 SPOCK1 UGT8 PLIN5 ZFP42 FOXA2 PGGHG ESR1 CUEDC1 MNS1 PCDHA8 MORN5 PCDHA12 UFSP1 FAM3A SHF KNDC1 B4GALNT2 BICDL1 SPAG6 PCDHAC2 RIMBP3B LONRF3 ZNF628 ZNF573 GABRQ GNG2 HDAC6 SYNCRIP PCDHA13 RNF214 DBX2 ZSCAN29 FOXA1 SACK1G NOS3 GAS1 TGS1 HS3ST3B1 ZNF684 DMRT3 UXT PRPS2 KLF6 TDP2 RPL34 PAK5 PRKCH TIMM17B SLC8A1 LCA5L GGH PRDM8 NR2E1 SLFN13 PIGZ TFEB PAX9 DGKK SLC35A2 MVB12B ATP9B IFT54 PREX2 ZNF253 ZNF354C CD82 KCNC3 SOHLH2 DNASE2 ADCYAP1R1 ZNF260 USP51 LIMS2 NT5M CCDC83 MRPS28 MPZL1 FLYWCH2 ATP6AP1 PARD3 FXR2 RBMX PFKFB3 MAN2A1 TMEM38A ANAPC10 SSR4 PGK1 CANT1 ZNF382 SCRN1 BRWD3 LEF1 BRF1 PLP2 CMTM3 NCAPG2 PCDHA10 CDYL THOC6 ERAS INTS6 TUBGCP4 ZNF264 GPKOW SKA1 TBL1X ZNF14 SPACA5 HOXA10 MAGED1 ACOT9 KLF7 ZDHHC13 ZNF432 TUBA8 HNRNPM EMD GTF2E1 ZNF26 TCF12 REV3L NDUFA12 GRAMD1A TMEM9 ARSD MID1IP1 ZNF571 FBXO39 KIF1A SLC2A10 HOOK1 ZNF174 ENKUR PCDHA11 FNDC3A HADHB PFKFB1 ST8SIA6 LAMA3 NKX2-3 ALX4 FAM3B MET TEX9 NALF2 SFT2D2 KCNG2 PCDH19 SPHKAP ZNF256 OGT KLHL27 CCNQ REPS2 FANK1 ZNF501 M6PR PCDHA5 PMAIP1 MSX1 RALGPS1 KCNA4 AIFM1 RFX1 PLEKHA5 HTR6 HLX SLITRK2 MN1 HOXA3 ZNF135 LEP MYH14 RARRES2 MXRA5 GATA6 PEG10 MTCP1 C12orf42 HIVEP3 ZNF711 DHX57 PQBP1 FANCE TP53INP2 IFIT2 ZSCAN5A PCDHGA12 SCML2 CDKN2D RTN4 ATOH1 TMEM145 NSDHL TLR2 MTM1 EXTL2 BRCC3 KCNK10 GAD2 NEUROD1 DUSP9 TCEAL9 SENP6 STK32C SH3GL3 SPATA6 R3HDM4 H2AJ GPR34 DNASE1L1 HSD17B4 KCNE5 AGAP1 ZNF582 RRAS2 CTBP2 H4C1 HOXC13 CPZ ALOXE3 ZNRF4 C19orf67 PIGA GALNT2 SVIL TREX2 EMX2 FTSJ1 ZNF221 SH2B3 DNASE1L2 SYDE1 CCDC87 PCDHA6 ZNF274 CHST15 MTHFS PIK3IP1 OLIG2 EFNA3 CMTM1 G0S2 GPR137B HOXD9 USP44 KIF12 TAFA3 MECP2 MSANTD3 HOXA11 ZNF418 TPTE LRRC38 DLG3 RASEF ZNF577 ANKS1B MKRN3 HOXD1 APOOL MAFA KIFC2 CD151 SNAP91 MAP1S CERS6 SELENON GPR101 IDH3G ZNF232 EFCAB13 HTRA4 ATG16L2 CHD4 RPP30 NRXN2 SLC29A4 PTOV1 ZNF350 ISL1 GRID1 RAB11FIP5 GPRASP2 ZNF8 ABCE1 TCTN3 EI24 LIX1L TRAF6 KLHL7 ARHGAP8 NPDC1 LRIF1 RXRA CACNA1B PRDM12 PM20D1 POLD2 ZNF559
Column: 12864_2014_6396_MOESM44_ESM.xls-promoters_and_genes-symbol
Caption: presented in Additional files 35, 36, 37, 38, 39, 40, 41, 42, 43 and **44**  Additional file 44: List of bivalent promoters and associated genes (H3K4me3+/H3K9me3+) in fNSCs. (XLS 112 KB)

Genes (357): DLG5 NTF3 C16orf82 TRA SAGE1 OR51B5 IL23A NLRP9 ERBB4 CLEC12A NLRP4 ZNF800 NLRP3 TBC1D21 ARHGEF1 CRP SLC24A3 OR51I1 KRTAP19-1 B3GAT2 LEP OOSP2 TAAR6 KEL PCDH1 SOFU1 NTNG1 ADRA1A PIP NOL4 DLGAP2 BEX1 ST6GALNAC3 CD38 GHR OR2T35 HSFX1 EMCN KLK5 DAB1 KLHL9 CT55 FAM170A MACROH2A2 EMC2 OR51I2 OR51T1 FAM90A16 SPRR2F LILRB1 XAGE1A PLXNC1 OR6K2 ARPP21 ANO2 MS4A5 DBX2 PGLYRP3 VWDE MAST4 ELAVL4 ADAMTS18 C7 SPANXN5 ST8SIA2 DLL1 TMEM51 OR52H1 MAGEL2 PRSS2 KCNA3 IQUB PCDH10 ABCC9 SSX5 SLC22A8 CSTL1 SRRM4 LGALS13 ROBO2 PKIB OR2T11 DYNLT5 RND1 ANGPTL5 KRTAP19-5 PTPRN2 CA8 TAS2R38 IKZF2 MS4A13 OR52E2 SNURF GADL1 NPY5R SERPINB4 SPRR2G SLC6A11 MYF6 SPRR2A TRD NOX4 NXF2 NRXN2 TFR2 GRIN2B KCNIP4 SPRR4 MS4A2 CD1C PREX2 PRSS35 TMEM255B SERPINA10 ANO4 NOTCH4 PCDHAC1 SYT1 ACADL OR51B6 IFNA5 SDR42E1 OPCML OR52N4 RBFOX1 GK2 ASPHD1 ISX KITLG MAP2K4 S100A12 KIR2DL2 SHANK2 ELAVL2 CABP5 HBG1 RPRM ZNF385D TMEM41A OR6K6 NLRP13 DNER SLC1A6 PLAAT5 MS4A4A NRXN3 COX7B2 LILRA1 FAM24B FUT9 CTNNA2 AMY1C FAM90A14 LRRC3B TRPV6 TPSG1 CLEC4D CD86 OR51V1 CPE NELL2 BTBD17 PITPNM3 CACNB4 MMD2 TMEM98 GSX2 ERG SERPINB11 SULT1C2 MMP27 FMO1 S1PR1 RGS7 OR52D1 CFAP206 OR6N2 OR11L1 ZNF467 OR6C65 C1S RIMS1 TCL1A OR11G2 TRIM55 DEFA6 CCDC172 OR51L1 KLK12 NDN OR56A4 OR5A2 SNRPN MS4A6A CD1B KIF6 CPNE6 CXXC4 KCNA2 DLG2 NLRP11 KIR2DL1 WASF3 PTPRT CTTNBP2 OR5B21 GRHL3 SSX2 RAB3IL1 ARHGAP44 HMGCLL1 SPRR1A SERPINA9 OR10T2 CSMD2 OR5K4 FCRL1 PNLIP RGCC ESRRG OR2C3 ADCY8 ANKS1B MAGEA11 AMY1B KLF15 GPR158 L3MBTL4 HELB PCSK5 XYLT1 MS4A3 CD163 CD1A KRTAP9-4 S100A7A ADAM2 SPRR2E PRAMEF9 OR2T4 TKTL2 OR5K3 SPRR2B CST4 FCRL2 TAAR9 BMP5 LCE2C KRTAP17-1 SPRR2D SLX9 C1orf94 FANCE NLRP7 ZFPM2 CUZD1 TTLL12 ADAP1 CLIC5 POU6F2 SEMA3D GPHA2 UPK2 CPLX1 DCD OR2T10 CLVS2 SLC30A10 PRSS1 LRRTM4 STK17B OR52J3 LIN7A KRTAP2-4 PSG7 MYT1 MGAM OR51B2 CRISP3 SPON1 KLHL32 SCN10A LRRN1 OR10G2 OR6V1 LCE2A CSTF2T EDDM3A SLC22A6 HAVCR1 NRXN1 PIWIL1 OR51Q1 PRPS2 RIMBP2 CXCL12 CARD11 NEGR1 LPA MUCL3 CCDC184 NKAIN4 H1-7 SLC4A1 KCNQ4 SLAMF7 SCNN1B ANK3 KRTAP11-1 PYHIN1 LILRA2 XAGE1B LELP1 KCNH7 ALK PRAMEF10 OR10AD1 OR2T29 MPPED2 CFAP107 SH3RF2 AMY1A DAZ2 HHIP MGMT CXCL2 OR51B4 CADM2 EBNA1BP2 BRINP3 TUSC1 KCND2 RIMS4 MPP1 ADGRF4 APCS KCNJ8 HBE1 OR2J2 SH2D3C PRDM9 DEFB114 NXPE1 ODAM LCE2D OR6K3 RORB CFAP57 MC4R OR4E2 CSMD1 SERPINB2 PNLIPRP1 HMGB4 OR9A2 SYT16 CASKIN1
Column: 12864_2014_6396_MOESM14_ESM.xls-promoters_and_genes-symbol
Caption: alterations found in every BTSC vs fNSCs. Full datasets are present in Additional files **14**  Additional file 14: List of promoters and associated genes that are H3K27me3+ in all BTSCs but not in fNSCs. (XLS 68 KB)

Genes (415): ZNF776 ABCC11 NDUFA8 ZNF599 ZNF189 ADAR ZNF613 H4C13 EPHA7 EIF2B2 TRPM3 ZNF667 IFI44 MAGED4B ATG16L1 TMED1 ZNF502 DNPEP LPAR6 MAP4K5 DAP3 ALDH3B1 MRFAP1 GAS1 ZNF264 HSD17B12 COX10 LRCH1 NXPH1 LIX1L MAP3K11 ZNF260 TAF7 IFT27 ZNF415 REV3L MLLT3 RABL3 ZNF200 OGDHL RIMS4 HEXD LNPK ATG16L2 BLM MRPL50 ZNF93 GGCT ZC3H11A CEP85L ZSCAN32 ZNF221 TGS1 C6orf89 EXTL2 KRABD3 MRPS28 VCP SLC25A40 LYVE1 ZNF347 TP53RK ZNF280D EXO5 MEOX2 GET4 ADA HHEX ZNF614 ZNF451 CUL2 TMEM116 KIFAP3 PLD1 TLE4 PCDHB14 ZNF649 MXRA7 ZMYM6 CYRIB PCDHB3 ZNF382 ESR2 MORC2 MFF HIF1AN SLC8A1 GALNT2 SAMD9 GOLGA7 RSL24D1 OLFML2B B4GALT4 EDRF1 MTMR1 LY6H ZNF112 PDE1C ADGRG6 ZNF671 ITPKB UBA52 GPC6 SVIL SH3BGR DDX27 ZNF669 ATP9B SNCAIP ERP29 LGI2 ZNF33A ZBTB20 RTCA POLR3GL BCL7A TDRD7 SLC41A3 NDUFB8 ZFP37 TDP1 S100B PRKACB ZNF708 MORN5 ZSCAN29 TAOK2 C20orf96 TRIM4 DUSP22 PHOSPHO2 TATDN2 FAM174A ZNF141 DEK EEPD1 ZNFX1 RPF2 ZNF577 UNC93B1 ZNF69 MSRA PLCB1 ZFAND2B PPIG PCDHB7 ZNF493 SETD9 PCDH19 ZNF350 RBCK1 RFWD3 LACTB ZNF274 SPRY3 FMC1 SMN1 BMP2 ZNF71 SUMO3 PTPDC1 SNRPB2 MAEA ZFP1 GNG5 ZNF285 SPHKAP CH25H SEC22A FLYWCH2 USF1 FBXL3 ORC5 GNG2 CRTAP NUP58 HLA-B ZNF85 EIF4E RPIA RGS20 TMEM14C TYMS UBXN4 QKI ZFP30 CHCHD6 SEC14L1 AGAP1 SHMT1 SHTN1 YWHAQ PRKN HSD17B4 HDLBP ZNF793 ERCC6L2 OXA1L TIGD7 DDX24 ST6GAL2 TMEM17 ZNF174 AKIRIN2 RNF168 RCOR1 TFPI RBM33 ZNF718 CFDP1 PCDHA4 ZNF75A DCLK2 MDM2 SEPHS1 NCK1 NDUFA12 DHX57 SRD5A3 CCDC117 HOXA13 PCDHB16 MPP1 ICA1 GIMAP2 TRIM7 ZNF337 MFAP3L ZNF572 ZNF620 ZNF8 MTO1 TMBIM4 RPS4Y1 COQ9 GALR1 ZNF248 HOXD12 SPARCL1 FNDC3A IFT22 KIAA1143 M6PR PDE7A CALM3 FAM184A IFT88 RAPH1 ZBTB40 ZFP28 FANK1 INTS6 HIVEP3 NFE2L1 ATP11B TEX9 MTHFS ZDHHC13 ZNF677 PPP1R3B LIPA KIAA1586 ZFP69B ZNF133 DEPDC1 ZNF10 RGL1 ZSCAN5A AMN1 BTAF1 GINS3 ZNF562 USP46 ZNF501 ZNF596 CYBRD1 SDCCAG8 PCDHB2 RAD21 ASTN2 TENT2 ACSL3 CYP2J2 ZNF681 CHIC1 MST1 RBPJ ZNF714 TUBGCP4 NT5C3A POU2F1 ZNF12 CLASP2 ZNF134 FSTL1 DNASE2 R3HCC1L FAM181B SPATA6 ZNF418 PCDHB9 ZNF610 FRG1 BRD1 ZNF567 MTRF1 PTPRG PCDHGA10 MEGF10 ZNF329 GTF2E1 BACH1 DCAF17 GORASP2 DLGAP5 ZCCHC3 ZNF573 ZNF528 LCA5L PIGG AUH IFI27L1 HACD2 OS9 CIAPIN1 PACRG ZBTB17 HAND2 TEX10 DOK5 GPAM GOLM2 EFCAB11 EXOC4 OSGIN2 PEG10 CANT1 CCN4 DMAC2L UBE2S MON2 ZNF432 C6orf118 ZNF140 PLN ZNF582 ID2 PREX2 DNAJC1 SMN2 ZCWPW2 ZDHHC15 PSD3 RFX5 UGDH HHAT SMAD1 TCF12 ZNF324B KAT6A MEF2D FAM120A ZNF566 MLLT1 ZNF37A LSS ACADM KLHL27 PRMT6 KLHL7 CBX1 ANKRD34A LIMD1 CDK10 HAPLN1 SYNCRIP ZNF300 LONP2 GOLGA5 SAR1A SLC30A7 MNS1 ZNF430 NR2F1 VAMP7 TCTN3 ZNF236 TRAF6 RPL34 ZNF256 HOXD11 SYDE1 NDUFS4 ZNF426 ZNF268 RNGTT AKAP10 IFIT2 RAB28 PCDHB8 CELF2 NDC1 ZNF606 ZNF225 ZSCAN31 CASP7 NCAPG2 IFT54 KDM3A FBXL4 ZNF417 MRPS33 H4C8 SIVA1 ZBED3
Column: 12864_2014_6396_MOESM40_ESM.xls-promoters_and_genes-symbol
Caption: single promoter. Detailed lists are presented in Additional files 35, 36, 37, 38, 39, **40**  Additional file 40: List of bivalent promoters and associated genes (H3K4me3+/H3K9me3+) in B48 cells. (XLS 71 KB)

Genes (1591): CLIC5 GPR137B LMAN1 PRKCB GNB2 SSTR4 PITPNM1 ZNF202 PARD3B F2RL2 DGKI KLK8 RADIL ISOC2 IFT22 ROBO3 SATB1 ESS2 GATA4 CSNK1A1L IGSF21 HLA-C BDNF LST1 GDNF BRSK2 MET MADCAM1 SHD NRXN1 SHQ1 DNMT3L ABCB8 ADRA2A ZACN ZNF175 CERS6 ADAM11 ICOSLG BAMBI ZDHHC24 INHBB VAX2 LYPD1 TENT5C PRKCZ FADD HRC USH1C ING3 B3GAT1 SLC29A4 WNT7B GUK1 RTN2 PLS3 APRT RPS6KA2 KANK3 PRDM4 DGKA HRH3 PRPF18 PRRG3 GLTP FZD8 RASL10A GOT2 SPINT1 SBSPON SLC8A3 PITRM1 BHLHE41 CD300A ARMC8 SPON2 EXOC7 GALR3 GPR101 VAX1 JAM3 TOX IQCB1 CGB7 GPR78 OTULINL NR5A1 WRAP73 PTP4A1 NTNG2 SCN3B MDFIC NOL3 ZNF212 MAGI2 GSS FGF22 ACSL6 MSLN HS3ST4 FBXO31 IRX1 HDGFL3 PDE4D RPUSD1 SH3GL3 PDZD4 CCK EMX1 PFN2 TTF1 SLC6A11 GPR139 MEX3B PLCG2 FBXO38 KCNC4 PLRG1 NLGN2 CHRM1 DPH1 STAMBP ARL14EP EMILIN2 WNT7A KRTAP12-3 SLC17A9 DNAH7 EBAG9 EEF1E1 PCTP PRDM12 NPBWR1 SLC25A23 CBLL1 CDH15 MANBAL LHX5 PIANP RGCC PHGDH ATL1 ZNF322 FZD10 GLO1 WFS1 PLEKHA7 ZCCHC2 SLC6A2 CD40 PELO WDR18 RASGEF1C NALCN IQGAP2 KCNK10 TMEM163 RGS9BP KCNC3 CDK2AP2 MICB KCNK12 LSAMP HMGN5 ZFPM1 MYO10 CGGBP1 ADRB2 HOXC4 RALB KRTAP10-7 KIF5A TRPC3 ADM2 FAM81A CRTAC1 CTCFL SERTAD4 PIGA CHD5 CDC37 SAMD5 FAM219A ADCY1 VEGFC P2RY12 PGCKA1 APBB1 BUB3 VPS26A FOXG1 TPD52L2 ERCC1 TNFAIP8 VPS41 RYR2 WNT9A ITM2C TANGO2 IRS1 PPP4R4 LRRC3B CACNA1S CIMAP1D RBBP8NL TMEM9 ALKBH3 SPESP1 GFRA1 KRT19 RELN PPFIA1 EAF2 PFKM HAP1 KCNMB4 GPIHBP1 SIX2 FZD7 DCAF5 PRAC1 GRIN2B PTPRU MCOLN2 BRPF1 AFTPH RAPGEF4 PDLIM2 PARP11 INSYN1 TMEM47 MON1B CCDC69 DNAJC24 DMAC2 LYPD6B FBXL7 TMEM126B RFTN1 TERT SBF1 ZW10 TEAD2 MTMR6 SLC35F1 INSM1 CRMP1 SLC44A3 NRROS GALNT14 ANKH C2CD4A RIMS1 FOXC1 TMTC2 IL17REL CPNE7 GRN SLC1A6 CYP24A1 EXOC3L1 CRY2 BAD GPR39 S1PR1 IRX2 HES3 BLVRB LRP2 TAMM41 PADI2 C16orf89 PARS2 EBNA1BP2 NKRF MFSD2A TC2N TMEM132D PSD2 DEGS2 SLC35B4 GRID1 TAMALIN ID4 ATP6V1B2 KCNA6 NR1D2 SLC37A3 MDGA1 DOCK3 NECTIN1 BSND GRID2 RASGRP4 NFATC2 CHMP6 ENHO RTKN2 PDLIM3 FAM114A1 RSRC1 PMP22 VENTX YTHDF1 CACNA1G BCAM TRRAP NFKB2 GUCY1B1 TRADD DPYSL4 SERPINB8 CACNG4 SMYD3 NPR3 ARHGEF7 MMP17 RCC2 GRB7 RAI1 AARS2 PRRT1 GABBR2 TEAD4 PSMD3 TSC22D3 BBC3 TRIM17 PLXDC1 GATA2 HRH2 FGFRL1 PDE1C UTS2R CRLF1 UGT8 FGF11 COMMD3 SOX17 C1QA IRS4 HCFC1R1 CEBPA PTCHD3 FBXL16 LAMB1 TCF7L1 DAB2IP GALNT11 MGLL SMO SIRAL2 FBLN1 EFNA2 PLXNC1 EXOC3L2 TASP1 GPATCH2L GPR3 CIDEA DSG2 CEBPG OBSCN CHST8 BTRC HSPA12B DAPK1 ADGRL2 PPP5C LTO1 FAM234B CD151 CCBE1 HIGD1A CCDC102A EED DLL1 CCND1 KLHDC7A RHBDL1 YPEL5 FXYD1 ACTR5 SPC25 FHOD3 CHRFAM7A MRPS33 PAQR5 IRX3 PIGZ JPH3 ADHFE1 ANXA3 FLI1 PFKFB3 MUL1 MED10 CLN3 GPRASP2 ZNF574 PPARA VGLL4 GALNT10 TREX2 CNN1 TTC4 SGO2 GPC3 ADCYAP1 KLK4 SIX1 SOX3 TSPAN12 RAB3IP SOX7 PREX2 VPS37C ATOH8 MTAP CITED1 EPB41L4A ADRA1A APBB1IP KRTAP10-3 GNA14 NLGN1 ITGB4 LRIG3 SLC47A1 ABCC1 NFATC1 ARHGDIG GALR2 RTBDN SLITRK2 VAMP3 SELENOK LY6H F2RL1 CCN1 ADAP1 KRTAP5-11 AUTS2 SEMA3F HES5 NKX2-2 PAX6 COL20A1 SLC24A4 ATP1A3 HBA1 ABTB2 TFR2 ABHD4 NXPH2 ATRNL1 PDX1 KCNN1 CPLX3 CCDC136 SLC22A11 ASPHD2 EVI5L VCAN NLE1 AMOT SERPINI1 DBX1 GSG1L LMNTD2 IL11 BIN1 ADGRL1 CLMN CTTNBP2 LDHB PFKP LAMA1 CAV2 LDAF1 MED30 TMEM256 SHOX2 C8orf33 CSMD2 EDEM3 CCKBR DLL3 NKX3-2 CELF4 B4GALT1 RAMP3 NOX5 F7 NR3C2 DCTN3 GNAS PRKCH TMEM185A CAMK2N2 FOXE1 DMRT3 NEUROG3 PRRX2 CHCHD7 UBE2S RWDD3 ZNF618 RALGAPB FMNL1 ATF3 DUSP22 OPRL1 PAK5 ADAMTS10 AK9 CRYBA2 RRS1 RICTOR IRX4 PRSS12 ZFHX3 PROSER2 YPEL2 ARMCX2 KCNC1 RAMAC SGK1 FYRD1 GSTP1 MMP15 SLC6A17 MT1A TPST2 FXYD7 OLFML2B SPTBN4 PAQR4 FBXO7 CYP39A1 FHOD1 SNX7 LZTFL1 P2RY13 PTH2R HOXC8 TRIM33 B4GALNT3 SERGEF CCDC85A CFAP206 IGF2 STX11 ACSF3 SYMPK NIPSNAP3B ADARB1 GDF7 TRIM7 PARP8 SLC38A7 EGFL8 MARK4 KCNS3 GPR83 ALKAL1 NUDT14 TRIP10 RPL38 OSTF1 SPSB4 DAPK2 EMC2 MACROH2A2 SLC32A1 TBX1 LIN7A ALDH2 SDK1 FAM163A GINS3 CPNE8 PAX2 FBN3 ATG4D LRRC32 TCAP ZBTB24 STUM TFAP2A KRTAP10-1 CHP2 IQGAP3 NKG7 EPB41L3 CPE GPR87 SLX9 SHISA2 KRTAP12-1 COLEC12 ADAM15 BMS1 P3H2 LATS2 KLC3 MYO3A MMP25 DIPK2A PM20D2 SCRN2 TPP1 ATP8B2 MAP2K4 ILDR2 PGR PTPRN2 C1orf94 GOLGA7B MICU3 STC2 SDHC MPP2 FBXO39 DCHS2 GRM7 DAZ1 ABCC9 CRHR1 NLGN4X PANX2 ACSS3 MRPL11 GABBR1 FIBCD1 C21orf91 GUCY2D KCNS2 RS1 OGFRL1 ADAMTS2 EMX2 SESTD1 SMARCA2 PDGFRA DRC8 ATG9B TNFRSF11A SPAG6 ISCA2 TMEM106C SYBU MAD2L2 TFG PDE10A PPM1L CADM3 INSM2 NKD2 FOSB SLIT2 ANTXR1 TIPE1 SENP7 EPO OGDHL AGAP2 FAM131B SMUG1 SLC18A2 CYP27B1 NMRK1 FERD3L MECR GNAI1 GPR137 RWDD1 SLC29A3 MKRN3 IKZF2 TCERG1L ABCA3 TSR3 HTRA3 YIF1A NPC2 NID1 PTPN21 SLC26A1 AMIGO2 CDKN1C ABCC8 ITGA5 TTBK1 GRK3 AHNAK TRMT10C BCAN CRB3 TMEM266 FAM3B POP7 KRTAP10-11 KIF12 CLK3 BHLHE23 SNAPC2 HMGB4 B3GNT4 TUBB6 SMARCD3 EYA2 CHMP2B L3MBTL2 NRG1 GIPR DMRTA1 DCUN1D5 PCDH1 CDH8 WHRN RGPD5 PRKAA2 ETNK2 LHX1 KCNT2 KDM5B FLT3 POU2F3 ATP11B STT3B POU3F4 HSPA13 MB21D2 ARID3C TMOD2 PAQR8 GCLC NME9 NRXN3 GJB6 TNFSF9 ARHGAP45 PDE4DIP CCNJL CACNB4 CNTFR ETFB FBXO32 LINGO1 CERKL POGZ EPN3 FOXA2 PDK2 KCNH4 KLF15 ZNF250 FOXL2 PLAG1 GPR158 NXNL2 HHEX HOMER3 ATG14 FOXA3 RBM11 HEPACAM2 ARL13B LRRC4 TUB CEP162 MAFK RAX KCNQ2 EPHA5 NSFL1C B4GALNT1 APLP1 IFT54 CFL1 ADAM23 DOK5 ACO1 DRAXIN KRTAP12-4 BCKDHB AGAP4 ADA ACSS1 DOK2 NKAIN4 HBQ1 KLF2 MED7 ADCY5 TLE2 PIWIL1 TLX2 DLX4 KCNK4 HEBP1 HLA-B DACH1 PLPP2 RAB18 VSTM2L C1QL2 AFF3 CDH23 MYO5B ZNF232 RNF150 ACVR1 P2RX2 UCN TRIM71 CBX4 SFRP1 HVCN1 DENND3 ESAM FBXO21 TGFBR2 INA MIXL1 FKBP1A CSF2RB RNF32 BOK ANKRD6 COL4A3 TTLL12 SCUBE1 RRM2B SLC30A3 STARD5 CABP1 ARID3B FIG4 DCTN2 PDRG1 CHAD TMEM121 SLC7A5 SNCB EDNRB MPZ RRAS2 COL1A1 TNFRSF21 GGA1 TPSG1 PHOSPHO1 UFM1 COL4A4 LPAR2 FAM78A UTF1 CCND2 DMC1 ATP8A2 PHF3 CXXC4 GPC4 ZBED4 TEAD3 MITF XPO7 F2R THOC6 MYC NKX6-3 ARF3 WNT2B PDCD1 INSIG2 KRT15 ATP5MJ MAMDC2 CAMSAP3 R3HDM4 CRBN SLCO5A1 ST6GALNAC4 TMEM200B SPACA9 TEDC1 AQP4 RECQL LGI3 ZNF302 MED6 TARS3 PINX1 DAZ4 GDPD5 GATA3 ZIC2 ARID3A DRD4 TCAIM PHF19 TFAP2C HIPK2 RECK UTP20 ZNF281 PIM1 TRNP1 EGFL7 PPP1R13L LYSMD2 SP8 RASSF7 CUX1 ZNF804B BMP1 CCDC93 GPR20 ST8SIA2 IFTAP IGF2BP1 EDNRA KCNK6 PDE4C PREP COX7A2 CHMP1B NTN4 ICA1 CNRIP1 KCTD15 MTIF3 KRTAP10-9 RGS20 FTL UACA RND1 PHETA1 CPAP GFPT2 PCGF1 SLC35D3 TMEM63C PCDH10 ADGRA2 ELAVL3 CHN2 SCAND3 LRFN2 ARHGEF26 FAT1 ACTN3 SACK1H MTUS1 P2RY14 DDX25 NR6A1 CHAC1 NALF2 REEP1 FGF8 ARMC7 KCNJ12 CLCNKB DHRS7B CPLX1 MFAP2 SOHLH1 PDE2A SCT ADGRG5 NPAS1 CCNI2 FGF12 CEP170B PELI3 LRRN1 SLC45A3 PDE9A ERICH1 GABARAPL2 RAB21 NPR1 TEX47 IL1RAPL1 TCEAL3 GRIN2D UQCC2 IGFBP6 RUNDC3A NDRG1 LRGUK HIC2 SEZ6L JMJD8 POLR1G PTF1A FAM111A HBP1 JAG2 GHR MED12L PFDN4 CGB5 HES2 TAFA3 TBX20 CRB2 PIK3AP1 BCL11A QSOX2 YIF1B FBXW8 EGR3 VAC14 ETV7 LHX2 SLC24A2 ATG5 DNPH1 IQUB SFXN1 NCAN HOXB5 UMPS PDLIM7 CPLX2 KITLG HAPLN1 SOX18 MYH14 TMPRSS2 STXBP5 OVOL1 CHTF18 LRP12 HOXC9 EFNA3 PRR5 ZNF662 DUSP3 ARVCF CLEC11A SAMD11 MEOX2 GNG11 SLC37A2 LYN TSPAN33 HNRNPUL1 MBIP TTLL10 NTRK3 ARHGAP27 PLEKHG5 MTHFD2L ARHGAP29 HCK KRTAP10-12 DNAJC11 VPS50 MLXIPL PAK1 HAUS7 B3GAT2 TMEM102 NOXA1 CLIC3 DYNLL2 NKX2-5 HPCAL4 COA6 DOCK9 PRRG1 ALMS1 BLCAP ZBTB46 KRTAP12-2 KCTD18 SLIT3 CTDSP1 SERPING1 SPR PSMB3 GPR150 SUPT4H1 ZDHHC9 TXNDC5 B3GNT5 ELANE TMEM151A TIMP1 ANK3 LSP1 ADAMTSL5 AATF KRTAP10-10 PGAM2 C12orf42 SRP68 CNGA4 MAL RASL11B XYLT2 CDH4 ZC3H12A PAX9 NOG PPL B4GALNT2 NDUFA9 MAPKAPK2 TMEM108 TARBP1 CLIC6 CDON H4C16 OPRD1 LRP3 RFPL2 PEX10 ZIC5 SYT15 KCNMA1 CCDC14 L3MBTL3 METAP1D KCNB1 HSF4 KIF23 FGF14 NR2F2 XYLT1 NIPSNAP3A CHGA SSTR2 SNAI3 SLC35F2 MLPH ARHGEF1 TCL1B SPDL1 KMT5C RPS19 LARGE1 IHH TMEM45A ERCC4 TNFRSF13C MINDY3 CPEB1 SMARCA5 RGL3 CRISPLD1 SFMBT1 PLCH2 ALDH1A3 ZNF467 NEO1 AKAP3 RUNX3 MYCN H2AJ RCAN2 NECTIN3 WNT5A NAF1 STUB1 GRHL1 FADS6 PFKFB1 PODXL2 ERC2 DIPK1B SMAD2 AFAP1L2 COL12A1 LMX1B GLI1 TPM1 DLX1 KBTBD8 SH3BGRL2 SUSD1 FGF4 MMD2 PES1 EFNB3 COL9A2 ZNF800 NPC1 DTNBP1 LONRF3 SKOR1 TTC14 COXFA4L2 GPR171 MICU2 SIX4 SIM2 CDKL5 RBP7 ODF2L GSPT2 KIF19 PLEKHA1 CHRNA4 NPTX1 CAMKK1 PPP1R26 GRIK5 ALG1 GSN FN3KRP WNK4 TMEM217 DAGLA SLC6A3 ALX3 LCN9 DPYD PDK4 RIMS4 CBFA2T3 DPP10 PRPF19 SOCS2 CLDN3 RNF180 LAMA3 METTL22 TH APOBR MAN1A1 SIGIRR HPCA FAM24B ATP2A3 FOXF2 CSNK2A2 ETNPPL ENTPD7 ACHE USP6 SCN4B ATP7B CRIP1 ZDHHC21 TCEAL8 COL27A1 WT1 TIMP3 TM6SF1 HYLS1 CD46 WNT9B ABCC5 GAD1 BET1 KCNIP1 PTPRO WNT4 RBM17 RBMX2 KIRREL3 MRPS22 SLC16A11 WDFY3 AP2B1 ASCL1 P4HA2 FOXA1 KDELR1 INS CIMAP1B KCNK13 TMOD1 MAGED2 MYO5A TMED9 SLC40A1 BCL2L11 PLCXD2 NFKBIE PYROXD1 EIF3F FBXO25 SEC62 ZNF223 ME1 CBX2 TBC1D1 FAM91A1 BCL11B CAMK2N1 CDCP1 PCDH9 PHYHIPL AIFM3 ENPP4 TCL1A DDAH1 PURA FOXB1 SLC9A7 UNC45B ZNF641 GNG13 FN1 MPPED2 CASKIN1 SLC39A3 SLC39A11 AAR2 KRTAP10-5 SSU72 VGF PAX1 MSI1 RIMBP3B RBPMS2 DNAI1 VPS13C SLC12A5 TRPM4 STK17B LHX4 SLC9A5 ZBTB33 ASRGL1 UNC5B NNAT ALS2CL UQCRFS1 AKR1B1 EEF2KMT TMEM59L CLSTN2 KCNH3 KRTAP10-6 CHST15 MEDAG BNIP3L NBEA CFAP57 KRTAP10-8 DMTN MN1 CSTF2 PPP1R16B ITPR3 SUSD4 RDH13 HHIP MCF2L2 NCOA2 PKDCC FDXR PAX3 COBLL1 KCNH8 RAB3IL1 ASIC3 KCTD12 GUCY1A2 TSEN2 HR LHX3 STK39 RXYLT1 ASTN2 ENPP1 NODAL IGF1R BRD3 TYMP DLK2 CYS1 DLX3 GNAO1 CBX8 MTNR1A OTOS RASA4 KCTD8 TBR1 ZNF133 NOTCH1 KCNQ1 RPL29 CHD3 ADAMTSL2 TIGD2 TNFRSF12A ABHD16B KRTAP10-2 CCN2 HLX DDX52 GNL2 CTNNBL1 MCOLN3 ZFP42 SFTPC CAMK1D SLC4A4 ONECUT1 GPR6 TAF15 SDC2 PPARD NPAS4 YBX3 PKIB DUSP9 ESR1 ROR2 IQCH CARD6 TUBA4A ANKRD44 PDGFC TMEM41A LMO2 TM9SF4 ATP12A TMED3 CSTF2T MX1 LEF1 RASGEF1A BMPR1B GPRC5C FFAR4 SNRPN HPN PTPN5 ELAC2 KCNT1 KCNJ8 CCDC27 HELB MFSD6L DLG1 LDLRAD4 KLF11 BNC1 TERF1 SLC7A10 OLFM2 ADAMTS3 ESPN CFAP263 MEIS3 CUL1 FAM171A1 MAP3K9 JHY PMEPA1 KRTAP10-4 PRTN3 SPART DAD1 FANCE IRF8 EXT2 RHOC CGREF1 NT5E HSPB8 NRXN2 ZDHHC23 UNG PPP4R3A DOCK8 ST6GALNAC2 MAGEL2 BAHD1 UNC5A METTL1 GDF6 MFAP3L CLMB CLPP KCTD1 FAM241B SH2D4B OTOP2 SUPT20H SPPL2B MBP MGAT3 SYN1 BARHL1 DCDC1 CDS1 CRACR2B RBM19 ARID5B ELMO1 SLC12A7 PCSK2 KHDRBS3 RCAN3 PDE4B GNAZ RAI2 LBX2 ALG14 PAWR UBE2E2 ARHGAP8 S1PR3 SLC9A2 PHACTR3 PPP1R12C RTCB HPCAL1 SNRK NXPH3 SLC1A4 MECP2 GATA5 DPYSL5 CUX2 GREM1 RAD21 PDIA2 VWCE HOXC12 ECE2 SORCS2 PLCE1 CCDC3 JAKMIP1 SGCB PARVB DIP2C ALKBH2 VAV3 LTBP1 ZBTB7A MAPK8IP2 PEPD USF1 ZNF746 SBK1 HLF FOXF1 ST6GALNAC5 CHST1 JADE2 SKIC8 SNX19 PROS1 SLC4A11 ZDHHC7 ADD2 PPT2 LZTR1 FOXE3 MOGAT3 PSMB2 GALNT12 GPR108 SRXN1 ISOC1 CACNA2D2 RTN4RL2 DNAL4 ZNF503 EN2 NPPC KLHL20 IL1RAP PIGH GPR12 CD82 KIT MED31 PYM1 CLDN6 SYTL4 NKX6-1 CBX7 SNX32 APEX2 SNAI2 PPARG
Column: 12864_2014_6396_MOESM41_ESM.xls-promoters_and_genes-symbol
Caption: promoter. Detailed lists are presented in Additional files 35, 36, 37, 38, 39, 40, **41**  Additional file 41: List of bivalent promoters and associated genes (H3K4me3+/H3K27me3+) in B73 cells. (XLS 218 KB)

Paper: PMC4155105 (part 7 of 8)
